Paper: PMC12522459
Gene lists read by software from the paper's tables and supplementary files (Rummagene). Names were converted to human gene symbols, whatever the organism studied; row order is not kept.

Column: 13287_2025_4695_MOESM1_ESM.docx-1-Target_Gene
Genes (10): CXCL10 GBP1 GBP2 GBP5 IFITM1 IL6 ISG15 ISG20 OAS2 PSMB8

Column: 13287_2025_4695_MOESM2_ESM.xlsx-Deg_genes_2720-gene_id
Genes (2177): A2M AARD ABAT ABCA3 ABCA9 ABCC3 ABCC4 ABCC6 ABCC9 ABHD5 ABI3 ACAD11 ACHE ACKR3 ACOT11 ACOT7 ACOXL ACP7 ACSF2 ACSM5 ACSS1 ACTA1 ACTBL2 ACTC1 ACTG2 ACTN1 ACTN2 ACTN3 ACTN4 ACVR1C ADA ADA2 ADAM12 ADAM23 ADAM8 ADAMTS15 ADAMTS4 ADAMTSL1 ADAMTSL3 ADAMTSL5 ADARB1 ADCY7 ADD3 ADGRA1 ADGRA3 ADGRB1 ADGRE5 ADGRF4 ADGRG1 ADGRG5 ADGRG6 ADGRL2 ADH1B ADH1C ADM2 ADRA1B ADRA2A AFF2 AFF3 AGA AGFG2 AGMO AGT AIF1L AIFM2 AJAP1 AK1 AK4 AKAP19 AKR1C1 AKR1C2 AKR1C3 ALCAM ALDH1A1 ALDH3B1 ALDH5A1 ALK ALPK3 ALX1 AMIGO1 AMIGO2 ANGPT2 ANGPTL1 ANGPTL4 ANGPTL7 ANK1 ANK2 ANK3 ANKRD28 ANKRD29 ANKRD33B ANKRD55 ANKRD9 ANKS1A ANO2 ANO4 ANOS1 ANTXR1 ANXA1 ANXA13 ANXA2R ANXA3 ANXA7 ANXA8 ANXA8L1 AOPEP AP5B1 APBA1 APCDD1 APCDD1L APLN APOBEC2 APOBEC3B APOC1 APOD APOE APOL1 APOL4 APOL5 APOL6 AQP3 AQP7 AREG ARFGEF3 ARHGAP18 ARHGAP22 ARHGAP26 ARHGAP28 ARHGAP6 ARHGAP9 ARHGEF19 ARHGEF28 ARHGEF37 ARHGEF4 ARHGEF6 ARID5A ARL14EPL ARMCX6 ARPP21 ARRB1 ARSJ ARSL ART5 ARX ASAP3 ASB2 ASB4 ASB5 ASB9 ASIC2 ASPHD1 ASPN ATF7IP2 ATOH8 ATP10A ATP1A2 ATP1B4 ATP2A1 ATP2B1 ATP8B1 ATP8B3 ATXN7L3B AUTS2 AVPI1 AXL B3GALT1 B3GALT2 B3GALT5 B3GNT5 B4GALNT1 B4GALNT3 B4GALNT4 BAALC BABAM2 BACE2 BACH2 BAIAP3 BATF BATF2 BATF3 BBOX1 BCAM BCAR1 BCAS4 BCHE BCKDHB BCL11A BCL2A1 BCL2L11 BCL6 BCL7A BCO1 BDNF BEND7 BEST3 BEX2 BEX4 BGN BHLHA15 BHLHE40 BICDL1 BIN1 BKGD BLCAP BLTP3B BMAL2 BMF BMP5 BMPER BMPR1B BOC BPGM BRD3 BSCL2 BST2 BTG1 BTG2 BTN2A1 C10orf71 C10orf90 C11orf71 C11orf87 C11orf91 C12orf75 C13orf46 C14orf39 C1QTNF1 C1QTNF3 C1QTNF7 C1orf105 C1orf115 C1orf198 C1orf21 C1orf54 C4A C4B C5AR1 C6 C7 CA11 CA4 CABLES1 CACNA1A CACNA1C CACNA1H CACNA1S CACNA2D4 CACNB1 CACNG1 CACNG4 CACNG6 CACNG7 CACNG8 CADM1 CADM2 CADM4 CADPS CALHM5 CALM2 CAMK1G CAMK2A CAMK2N1 CAND2 CAP2 CAPN2 CAPN6 CAPN9 CAPSL CARD11 CARD16 CARD9 CARMIL1 CARNS1 CASP1 CASP10 CASP4 CASP9 CASQ2 CASZ1 CATSPER1 CAV2 CAV3 CAVIN3 CAVIN4 CBFA2T3 CBS CBX7 CCDC121 CCDC141 CCDC149 CCDC184 CCDC192 CCDC69 CCDC71L CCDC74B CCDC8 CCDC80 CCDC85A CCDC88C CCDC9B CCKAR CCN1 CCN2 CCN3 CCN4 CCNB1 CCND1 CCNG2 CCNJL CD101 CD14 CD163 CD200 CD28 CD302 CD34 CD36 CD37 CD4 CD40 CD44 CD55 CD7 CD70 CD83 CD9 CDC14B CDC20 CDC42BPG CDC42EP5 CDC50B CDCA8 CDCP1 CDH13 CDH15 CDH2 CDH4 CDH6 CDK5R1 CDKN1C CDKN2B CDKN2C CDKN2D CDO1 CDON CDR2L CEACAM16 CEBPB CECR2 CELF2 CEMIP CEMIP2 CENPM CENPV CENPW CEP170B CEP68 CERKL CERS1 CERS6 CFI CGNL1 CHAC1 CHD7 CHI3L1 CHRD CHRDL1 CHRM2 CHRNA1 CHRNB1 CHRND CHRNG CHST3 CHST6 CHST7 CIB3 CIDEC CILP CIMAP3 CITED4 CKB CKM CLCF1 CLCN1 CLCN4 CLCN5 CLDN23 CLDN5 CLEC11A CLEC14A CLEC2B CLEC3B CLIC2 CLIC3 CLMN CLMP CLSTN2 CLYBL CMBL CMKLR1 CMKLR2 CMTM8 CNIH2 CNKSR3 CNTN3 CNTN4 CNTNAP1 CNTNAP3 CNTNAP3C COBL COBLL1 COL10A1 COL12A1 COL14A1 COL15A1 COL19A1 COL1A1 COL21A1 COL22A1 COL25A1 COL26A1 COL28A1 COL4A1 COL4A2 COL4A6 COL5A3 COL7A1 COL8A1 COL8A2 COLEC10 COLEC12 COLGALT2 COMP COMT COPS6 CORO2B CORO6 CORO7 COX6A2 COX6B2 COX7A1 COXFA4L2 CPA1 CPA5 CPA6 CPE CPED1 CPLX1 CPM CPNE4 CPNE8 CPS1 CPVL CPXM1 CPXM2 CRABP1 CRABP2 CRACD CRACDL CRB2 CREB5 CRELD2 CRHBP CRIM1 CRISPLD2 CRLS1 CROCC2 CRYM CSDC2 CSF3 CSGALNACT1 CSMD2 CSRNP1 CSRP3 CST1 CTSF CTSK CTSZ CTTNBP2 CXCL12 CYB561D2 CYB5R1 CYB5R2 CYBRD1 CYP1B1 CYP26B1 CYP27C1 CYP2S1 CYRIA CYTH4 CYTIP CYYR1 DAAM2 DACT3 DAPK2 DAW1 DAZL DBNDD1 DBP DCBLD1 DCC DCDC1 DCHS2 DCLK1 DCN DDIT4L DDR1 DDX43 DENND2A DENND3 DEPP1 DES DGKB DHRS2 DHRS3 DHRS7 DHX58 DIABLO DIO2 DIO3 DIPK1B DIRAS3 DKK1 DKK2 DKK3 DLGAP1 DLL1 DLL4 DMKN DMPK DMRT2 DNAH17 DNAJC15 DNAJC22 DNAJC5B DNAJC6 DNER DNMT3B DOCK2 DOCK5 DOK3 DOK4 DOK7 DPP4 DPPA4 DPT DPYSL3 DSC2 DSP DTX4 DUSP1 DUSP10 DUSP13B DUSP26 DUSP4 DUSP5 DUSP6 DUSP9 DYNC1I1 DYNLT4 DYRK1B DYSF EBF1 EBF2 EBF3 ECE1 ECRG4 EDA2R EDN1 EDN3 EDNRA EFCAB10 EFCC1 EFHD1 EFNA5 EFNB3 EGFLAM EGLN3 EHD3 EHD4 EHF ELAPOR1 ELAVL2 ELFN2 ELMO1 ELMOD1 ELN EMCN EMILIN3 EML2 EN1 EN2 ENDOD1 ENO3 ENPEP ENPP2 EPB41L3 EPCIP EPDR1 EPHA2 EPHA5 EPHA7 EPHB1 EPHB3 EPHB6 EPHX1 EPHX4 ERAP2 ERBB3 EREG ERFE ERFL ERICH2 ERN1 ERRFI1 ESR2 ESX1 ESYT3 ETS2 ETV2 EVA1C EVI2B EVL EXOC3L4 EXOC6 EXTL1 EYA1 EYA4 F11R F13A1 F2R F2RL2 F2RL3 F3 FABP3 FABP7 FAH FAM107A FAM107B FAM110B FAM117A FAM131B FAM13C FAM153A FAM162B FAM167A FAM171A2 FAM174B FAM178B FAM180A FAM180B FAM184A FAM20A FAM222A FAM240C FAM43A FAM78A FAM89A FAM9C FAT3 FBLN1 FBLN2 FBN2 FBXL22 FBXL6 FBXO10 FBXO16 FBXO32 FCGBP FCMR FDCSP FFAR3 FGD3 FGD6 FGF1 FGF13 FGF18 FGF2 FGF7 FGFR4 FHIP1A FHIT FHL2 FIBIN FILIP1 FITM1 FLNA FLNB FLNC FLRT1 FLT1 FLVCR2 FMNL2 FMO1 FMO2 FMO3 FMO4 FMOD FNBP1L FNDC5 FOLR1 FOS FOSB FOSL1 FOXC1 FOXD2 FOXD4 FOXD4L1 FOXD4L4 FOXF1 FOXF2 FOXO4 FOXO6 FOXP2 FOXQ1 FPR1 FRAS1 FREM2 FRMD3 FRMD4B FRMPD1 FRMPD4 FRRS1L FRY FRZB FST FSTL3 FSTL4 FUCA1 FXYD4 FXYD6 FYB1 FZD2 FZD3 FZD4 FZD7 FZD8 FZD9 GABBR2 GABRA2 GABRE GABRQ GADD45G GALE GALNT16 GALNT17 GALNT18 GALNT6 GALNT7 GALNTL6 GARIN5A GAS1 GAS2 GAS6 GAS7 GASK1A GATA3 GATA6 GATM GBGT1 GBP2 GCK GCLM GCNT1 GCNT3 GDF5 GDF6 GDPGP1 GFRA1 GGH GIPC3 GJC2 GJD2 GJD4 GK GLIPR2 GLRX GLUD1 GLUL GLYATL1 GMPPB GMPR GNAZ GNB1L GNGT2 GOLGA7B GOLGA8N GPAT2 GPC4 GPC6 GPCPD1 GPD1L GPM6B GPR137C GPR143 GPR153 GPR162 GPR183 GPR3 GPR37 GPR4 GPR68 GPRC5A GPX3 GRAMD1B GRAMD1C GRB14 GREM1 GRIA3 GRID2 GRIK2 GRIK4 GRIN2A GRIP2 GRK3 GRK5 GSAP GSDME GSR GSTM1 GSTM2 GSTM5 GSTO1 GUCY1A1 GUCY1B1 GXYLT2 GYPE H2AC6 H2AZ1 H2BC21 H2BC5 H3-5 H3-7 H3C6 HAAO HAND2 HAPLN3 HBQ1 HCAR1 HCFC1R1 HECA HECW1 HECW2 HEPH HEPHL1 HES1 HES6 HESX1 HEY1 HEYL HGF HHATL HHEX HHIP HIC1 HID1 HIF3A HIPK4 HJURP HJV HK1 HK2 HKDC1 HLA-B HLA-C HLA-DOA HLA-DPA1 HLF HMHB1 HNF4G HOMER2 HOXA10 HOXA11 HOXA13 HOXA2 HOXA3 HOXA5 HOXA6 HOXA9 HOXB3 HOXB4 HOXB5 HOXB6 HOXB8 HOXB9 HOXC10 HOXC11 HOXC5 HOXC8 HOXC9 HOXD10 HOXD11 HOXD13 HOXD3 HOXD4 HOXD8 HPCA HPCAL1 HPCAL4 HPGD HR HRC HS3ST1 HS6ST1 HS6ST2 HSD11B1 HSD11B2 HSD17B14 HSD17B2 HSPA2 HSPB3 HTATIP2 HTR1B HTR1D HTR2A HVCN1 ICAM5 IER5L IFI44L IFI6 IFIT1 IGF2 IGFBP2 IGFBP5 IGFBP6 IGFN1 IGIP IGSF1 IGSF10 IGSF5 IGSF8 IHO1 IL11 IL13RA2 IL15 IL15RA IL16 IL17B IL17D IL17RD IL19 IL1A IL1B IL20RA IL20RB IL24 IL32 IL33 IL33R IL34 IL4R IL6 IL6R INA ING4 INHBA INHBB INKA1 INKA2 INMT INPP4B INSC INSM1 INSRR INSYN2A INSYN2B IQCJ-SCHIP1 IQGAP3 IQSEC2 IRAK3 IRF4 IRS2 IRX3 ISLR ISM1 ISYNA1 ITGA1 ITGA11 ITGA2 ITGA3 ITGA7 ITGB1BP2 ITGB5 ITGB8 ITPKA ITPKB ITPR3 ITPRID2 ITPRIP JADE2 JAM2 JPH1 JPH2 JSRP1 JUN JUP KALRN KATNAL2 KBTBD11 KCNA6 KCNC1 KCNC4 KCND1 KCNE5 KCNF1 KCNG1 KCNG2 KCNG4 KCNH2 KCNH3 KCNH5 KCNJ11 KCNJ12 KCNJ16 KCNJ2 KCNJ6 KCNJ8 KCNK12 KCNK3 KCNK6 KCNMA1 KCNMB4 KCNN3 KCNQ5 KCNS3 KCTD16 KCTD4 KDF1 KIAA0513 KIAA1755 KIAA2012 KIF17 KIF19 KIF1A KIF21B KIFC3 KLF11 KLF14 KLF4 KLHL14 KLHL24 KLHL29 KLHL30 KLHL31 KLHL38 KLHL40 KLHL41 KLRC2 KLRG1 KNDC1 KRABD1 KREMEN2 KRT15 KRT17 KRT18 KRT40 KRT8 KRTAP1-5 KY L1TD1 L3HYPDH LAMA4 LAMC3 LARGE1 LASP1NB LBH LCAT LCP1 LDAF1 LDB2 LDB3 LDLRAD3 LDLRAD4 LEFTY1 LETM2 LGALS12 LGI2 LGMN LGR4 LHX6 LIPG LITAF LMCD1 LMOD2 LMOD3 LOC102724159 LOC128966744 LOC728392 LONRF2 LOXL4 LPAR3 LPAR4 LPCAT3 LPXN LRATD2 LRFN1 LRFN4 LRG1 LRP3 LRP4 LRP8 LRRC14B LRRC39 LRRC56 LRRK2 LRRN1 LRRN4 LRTM1 LTBP1 LTBP2 LUM LURAP1L LXN LY6K LY75 LYL1 LYNX1 LYPD6 LYPD6B LYVE1 LZTS1 MACROH2A2 MAD1L1 MAFB MAFF MAFK MAGEL2 MAMDC2 MAML3 MAMSTR MAN1C1 MANSC4 MAOA MAP1LC3A MAP1LC3C MAP3K14 MAP3K21 MAP3K5 MAP3K8 MAP3K9 MAP6D1 MAPK13 MAPK15 MAPK8IP1 MAPK8IP2 MAPRE2 MARCHF4 MARCKSL1 MARVELD3 MASP1 MATN2 MBNL3 MCAM MCF2L MCOLN2 MCTP2 MDFI MDK MED8 MEDAG MEF2A MEF2C MEIS3 MEOX1 MEOX2 MEST METRNL MEX3A MFAP5 MFGE8 MFSD2B MGAT5 MGP MICAL2 MID1 MID2 MISP MIXL1 MKX MLIP MLKL MLPH MMP1 MMP10 MMP17 MMP19 MMP28 MMP3 MMP8 MN1 MOCOS MOV10L1 MPHOSPH6 MPP4 MPPED2 MR1 MRAP2 MRAS MRLN MRO MSLN MSRB3 MSTN MSX2 MT1A MT1E MT2A MTERF2 MTSS1 MTSS2 MTURN MTUS1 MUC12 MUC20 MUSK MVB12B MX2 MXI1 MYADM MYB MYBPC2 MYBPH MYBPHL MYCL MYDGF MYEOV MYH2 MYH3 MYH7 MYH8 MYL1 MYL10 MYL11 MYL4 MYLK4 MYMK MYMX MYO10 MYO18B MYO1D MYO5C MYO7A MYOCD MYOD1 MYOG MYOM1 MYOM3 MYORG MYOT MYOZ2 MYOZ3 MYRFL N4BP2L1 N4BP3 NAGS NALCN NALF1 NATD1 NAV3 NBPF3 NCALD NCEH1 NCKIPSD NCOA1 NDN NDP NDRG2 NDST4 NDUFAF8 NEB NEBL NECTIN1 NECTIN3 NEDD4L NEDD9 NEFL NEFM NES NET1 NEU4 NEURL1 NFATC2 NFE2 NFE2L2 NFE2L3 NFIB NGFR NHERF1 NHERF2 NHSL2 NIBAN2 NICOL1 NINJ2 NIPAL3 NKAIN4 NKAPL NKD2 NKX3-1 NKX6-2 NLGN1 NLRC5 NLRP1 NLRP2 NLRP3 NMNAT2 NMNAT3 NMRK2 NNAT NNMT NOMO3 NOP53 NOS3 NOTCH3 NPAS2 NPDC1 NPEPPS NPNT NPR3 NPTX1 NPTX2 NR4A1 NR4A2 NR4A3 NRG1 NRK NTF3 NTNG1 NTNG2 NTRK1 NTS NTSR1 NUAK2 NUDT1 NXPH2 NYAP1 NYNRIN OAS1 ODAD2 ODAPH OGN OIP5 OLFM2 OLFML1 OLFML2B OLR1 OPHN1 OPLAH OR51E2 OR7A5 ORMDL2 OSGIN1 OTOF OTOG OTUB2 OTUD3 OTULINL OXER1 OXTR P2RX3 P2RX6 P3H2 P4HA3 PACSIN1 PADI1 PADI2 PADI3 PAG1 PALM PALMD PAM PANK1 PANX1 PANX2 PAPPA PAPPA2 PAPSS2 PAQR5 PARD3B PARP15 PAX3 PC PCBP3 PCBP4 PCDH10 PCDH7 PCDHA10 PCDHA11 PCDHA4 PCDHB10 PCDHB13 PCDHB14 PCDHB15 PCDHB2 PCDHB3 PCDHB5 PCDHB9 PCDHGA10 PCDHGA12 PCDHGA2 PCDHGA4 PCDHGA5 PCDHGA9 PCDHGB3 PCDHGB4 PCDHGB5 PCDHGB6 PCDHGC3 PCDHGC5 PCED1B PCK2 PCLO PCNX1 PCOLCE2 PCSK1 PCYT1B PDCD1LG2 PDCD4 PDE10A PDE1C PDE3B PDE4B PDF PDGFB PDGFD PDGFRA PDGFRL PDLIM1 PDLIM2 PDP1 PDPN PDXK PEG10 PELI2 PELO PENK PF4 PF4V1 PFKFB2 PFKP PGAP4 PGBD5 PGF PGM5 PHACTR3 PHEX PHYHD1 PI15 PID1 PIEZO2 PIGZ PIK3C2B PIK3IP1 PIK3R3 PISD PITX1 PITX3 PKD1L2 PKHD1 PKIA PKIB PKIG PKMYT1 PKNOX2 PKP2 PLAAT3 PLAAT4 PLAAT5 PLAC8 PLAT PLAU PLB1 PLCD4 PLCE1 PLCL2 PLCXD1 PLEC PLEK2 PLEKHA4 PLEKHB1 PLEKHB2 PLEKHD1 PLEKHG1 PLEKHG4B PLEKHN1 PLK1 PLK3 PLOD2 PLP1 PLPP2 PLPP4 PLPP7 PLPPR2 PLSCR4 PLTP PLXDC1 PLXNB3 PLXNC1 PMEPA1 PNMA8A PNP PODNL1 PODXL POLR3E POMC PON1 POPDC1 POPDC3 POU2F3 POU3F3 POU6F2 PPARGC1A PPFIA2 PPFIA4 PPIC PPM1E PPM1H PPM1L PPP1R13L PPP1R1B PPP1R36 PPP1R9A PPP4R4 PRDM1 PRDM11 PRDM16 PRDM6 PRDM8 PRG4 PRKAG2 PRKAR2B PRKCD PRKD1 PRKG2 PRKX PRL PRNP PROB1 PROCR PROS1 PROSER2 PRR16 PRSS12 PRSS23 PRSS3 PRUNE2 PRXL2A PSAP PSCA PSD4 PSEN2 PSMB9 PSMD14 PSME1 PTCHD1 PTGDR2 PTGER2 PTGFRN PTGIR PTGIS PTGR3 PTGS1 PTGS2 PTH1R PTN PTPN20 PTPRD PTPRE PTPRF PTPRG PTPRH PTS PURG PUS1 PWP2 PWWP3B PYGM QPRT RAB11FIP1 RAB20 RAB25 RAB33A RAB38 RAB39B RAB3B RAB3D RAB3IL1 RAB40B RAB5IF RAB6B RADX RAMP1 RAMP2 RANBP17 RAPGEF5 RAPSN RARB RARRES1 RASGRF2 RASGRP3 RASL11B RASL12 RASSF3 RASSF4 RASSF7 RASSF9 RBM20 RBM24 RBM38 RBM4 RBM47 RCAN1 RCAN2 RCAN3 RCC2 RCN3 RCSD1 RCVRN REC8 REEP1 REPS2 RERG RETREG1 RFLNB RFX2 RGCC RGMA RGR RGS16 RGS2 RGS20 RGS8 RGS9 RHBDF1 RHBDF2 RHOU RIMS3 RIMS4 RIPK2 RIPOR2 RIPOR3 RNF122 RNF125 RNF128 RNF144B RNF175 RNF182 ROBO2 ROR2 RORB RPH3AL RPN2 RPP25 RPS25 RRAD RRAGD RSPH4A RTKN RTL10 RTN1 RTN2 RTTN RUBCNL RXRG RYR1 S100A3 S1PR5 SAA1 SAA2 SACK1G SALL1 SALL2 SAMD12 SAMD13 SAMD3 SAPCD2 SBK2 SBK3 SBSN SCARA5 SCD5 SCG2 SCG5 SCHIP1 SCIN SCML2 SCN2B SCN3B SCN4A SCN9A SCT SCUBE2 SCUBE3 SDC3 SDC4 SDF2L1 SDK1 SDK2 SDR42E1 SEC14L6 SECTM1 SELENBP1 SELENON SELENOP SEMA3D SEMA3E SEMA3F SEMA5A SEMA5B SEMA6A SEMA6B SEMA6C SEMA6D SEPTIN4 SERINC2 SERPINA5 SERPINB12 SERPINB2 SERPINB7 SERPINB8 SERPINB9 SERPIND1 SERPINE1 SERPINE2 SERPINF1 SERPING1 SERTAD1 SERTM2 SESN3 SETBP1 SFRP2 SFRP4 SFRP5 SGCA SGCD SGIP1 SH2D3C SH3BGRL SH3RF2 SH3RF3 SH3TC1 SHANK1 SHANK2 SHC2 SHC4 SHD SHF SHISA2 SHISA3 SHISA6 SHISA9 SHISAL1 SHOX SHPK SHROOM1 SHROOM3 SIGLEC15 SIM1 SIPA1L1 SIPA1L2 SIRT2 SIX1 SIX2 SIX4 SKIDA1 SLC16A12 SLC16A3 SLC16A5 SLC16A6 SLC16A9 SLC17A9 SLC19A2 SLC1A1 SLC1A5 SLC22A15 SLC22A23 SLC22A4 SLC25A34 SLC26A6 SLC28A3 SLC29A1 SLC29A2 SLC2A12 SLC2A7 SLC2A9 SLC37A1 SLC38A5 SLC40A1 SLC44A3 SLC45A4 SLC47A1 SLC4A4 SLC52A2 SLC5A12 SLC6A13 SLC6A16 SLC7A14 SLC7A4 SLC8A1 SLC9A1 SLCO2A1 SLCO4A1 SLF2 SLIT3 SLITRK1 SLITRK3 SLITRK4 SLPI SMAD6 SMAD7 SMAP2 SMARCD3 SMIM11 SMIM29 SMN1 SMO SMOC1 SMPX SMTN SMTNL1 SMTNL2 SMYD1 SNCAIP SNED1 SNN SOBP SOD3 SORBS1 SORCS1 SORL1 SOWAHA SOX2 SOX4 SOX6 SOX8 SPEG SPESP1 SPG21 SPHK1 SPIN2A SPINK5 SPOCK1 SPOCK2 SPP2 SPRY1 SPRYD7 SPSB1 SPSB4 SPTB SPTBN2 SPTLC3 SQOR SRGAP3 SRL SRPX SRXN1 SSBP3 SSC5D SSTR1 ST3GAL1 ST3GAL5 ST3GAL6 ST6GALNAC5 ST8SIA1 ST8SIA5 ST8SIA6 STAB1 STAC STAC3 STAMBPL1 STAR STARD8 STAT5A STC1 STC2 STEAP4 STK32B STOM STON2 STOX1 STRIP2 STRIT1 STUM STX11 STXBP2 STXBP6 STYK1 STYXL2 SULF1 SULF2 SULT1C2 SULT1C4 SULT1E1 SULT4A1 SUSD2 SUSD3 SVEP1 SYCE3 SYDE2 SYN1 SYN2 SYNGR1 SYNGR2 SYNM SYNPO2L SYT13 SYT14 SYT15B SYT6 SYT8 SYTL3 TACC2 TACR3 TAF10 TAGLN TAGLN3 TAL2 TAMALIN TAP1 TAS1R1 TBC1D16 TBC1D2 TBC1D8 TBX1 TBX15 TBX2 TBX20 TBX3 TBX5 TBXAS1 TCAP TCEA3 TCEAL7 TCF21 TCIM TCIRG1 TCN2 TDO2 TEAD2 TEAD4 TEDC1 TENM3 TENM4 TENT5B TENT5C TFDP2 TFEB TFF3 TFPI2 TGFB2 TGFB3 TGFBR3L TGFBRAP1 TGIF2 TGM2 THBS1 THEM6 THRB THSD4 TIAM1 TIAM2 TIE1 TIMP1 TIMP3 TK1 TLCD3B TLE1 TLL2 TLR4 TM4SF1 TM6SF1 TMC4 TMC6 TMC7 TMCC2 TMCC3 TMEM114 TMEM131L TMEM154 TMEM156 TMEM158 TMEM163 TMEM169 TMEM176A TMEM176B TMEM178B TMEM182 TMEM200A TMEM255B TMEM38A TMEM47 TMEM53 TMEM62 TMEM63C TMEM86A TMOD1 TMOD2 TMPRSS15 TMPRSS2 TMT1A TMT1B TMTC2 TMTC4 TNFRSF11A TNFRSF11B TNFRSF12A TNFRSF13C TNFRSF14 TNFRSF18 TNFRSF8 TNFSF10 TNFSF18 TNFSF9 TNNC1 TNNC2 TNNI1 TNNI2 TNNT1 TNNT2 TNNT3 TNXB TOB1 TOR4A TOX2 TP53INP1 TP63 TPBG TPBGL TPK1 TPPP TPST1 TPST2 TRABD2B TRHDE TRIB3 TRIL TRIM14 TRIM54 TRIM55 TRIM58 TRIM63 TRIM72 TRIM9 TRIOBP TRIP13 TRPA1 TRPC3 TRPV2 TSHR TSHZ1 TSLP TSPAN11 TSPAN13 TSPAN14 TSPAN15 TSPAN33 TSPAN7 TSPAN9 TTC29 TTC39C TTC7A TTC9 TTLL6 TTN TTYH2 TUBA1B TUBB2B TWIST2 TXLNB TXNDC12 TXNDC5 TXNIP TXNRD1 TXNRD2 TYMP TYRO3 TYRP1 UACA UAP1 UBE2E2 UCN2 UCP2 UGT2B7 UGT8 ULBP2 UNC13A UNC13D UNC45B UNC5D USH2A USP54 UST UTS2 UTS2R VAMP8 VANGL2 VASH2 VASN VAT1L VAV3 VCAM1 VDR VEGFD VGLL2 VIPR2 VMO1 VPS37D VSNL1 VSTM2A VSTM4 VTCN1 VWA2 VWA5A WASF3 WBP1L WDR62 WDR72 WDR86 WFDC1 WFDC3 WFIKKN1 WFIKKN2 WIPF3 WNK4 WNT2 WNT5A WNT5B WNT9A WSCD1 WWC1 XAF1 XIRP1 XKRX XPNPEP2 XYLT1 YBEY ZBED3 ZBTB18 ZBTB38 ZBTB46 ZC4H2 ZDHHC14 ZDHHC22 ZFHX4 ZFP3 ZFP92 ZFTA ZFYVE28 ZIC1 ZIC2 ZIC3 ZIC4 ZIC5 ZMAT4 ZNF106 ZNF154 ZNF280A ZNF362 ZNF385B ZNF385D ZNF391 ZNF423 ZNF436 ZNF467 ZNF469 ZNF474 ZNF512 ZNF556 ZNF563 ZNF581 ZNF681 ZNF703 ZNF737 ZNF785 ZNF821 ZNF883 ZNF888 ZSWIM5

Column: 13287_2025_4695_MOESM2_ESM.xlsx-Deg_genes_2720-symbol
Genes (2179): A2M AARD ABAT ABCA3 ABCA9 ABCC3 ABCC4 ABCC6 ABCC9 ABHD5 ABI3 ACAD11 ACHE ACKR3 ACOT11 ACOT7 ACOXL ACP7 ACSF2 ACSM5 ACSS1 ACTA1 ACTBL2 ACTC1 ACTG2 ACTN1 ACTN2 ACTN3 ACTN4 ACVR1C ADA ADA2 ADAM12 ADAM23 ADAM8 ADAMTS15 ADAMTS4 ADAMTSL1 ADAMTSL3 ADAMTSL5 ADARB1 ADCY7 ADD3 ADGRA1 ADGRA3 ADGRB1 ADGRE5 ADGRF4 ADGRG1 ADGRG5 ADGRG6 ADGRL2 ADH1B ADH1C ADM2 ADRA1B ADRA2A AFF2 AFF3 AGA AGFG2 AGMO AGT AIF1L AIFM2 AJAP1 AK1 AK4 AKAP19 AKR1C1 AKR1C2 AKR1C3 ALCAM ALDH1A1 ALDH3B1 ALDH5A1 ALK ALPK3 ALX1 AMIGO1 AMIGO2 ANGPT2 ANGPTL1 ANGPTL4 ANGPTL7 ANK1 ANK2 ANK3 ANKRD28 ANKRD29 ANKRD33B ANKRD55 ANKRD9 ANKS1A ANO2 ANO4 ANOS1 ANTXR1 ANXA1 ANXA13 ANXA2R ANXA3 ANXA7 ANXA8 ANXA8L1 AOPEP AP5B1 APBA1 APCDD1 APCDD1L APLN APOBEC2 APOBEC3B APOC1 APOD APOE APOL1 APOL4 APOL5 APOL6 AQP3 AQP7 AREG ARFGEF3 ARHGAP18 ARHGAP22 ARHGAP26 ARHGAP28 ARHGAP6 ARHGAP9 ARHGEF19 ARHGEF28 ARHGEF37 ARHGEF4 ARHGEF6 ARID5A ARL14EPL ARMCX6 ARPP21 ARRB1 ARSJ ARSL ART5 ARX ASAP3 ASB2 ASB4 ASB5 ASB9 ASIC2 ASPHD1 ASPN ATF7IP2 ATOH8 ATP10A ATP1A2 ATP1B4 ATP2A1 ATP2B1 ATP8B1 ATP8B3 ATXN7L3B AUTS2 AVPI1 AXL B3GALT1 B3GALT2 B3GALT5 B3GNT5 B4GALNT1 B4GALNT3 B4GALNT4 BAALC BABAM2 BACE2 BACH2 BAIAP3 BATF BATF2 BATF3 BBOX1 BCAM BCAR1 BCAS4 BCHE BCKDHB BCL11A BCL2A1 BCL2L11 BCL6 BCL7A BCO1 BDNF BEND7 BEST3 BEX2 BEX4 BGN BHLHA15 BHLHE40 BICDL1 BIN1 BKGD BLCAP BLTP3B BMAL2 BMF BMP5 BMPER BMPR1B BOC BPGM BRD3 BSCL2 BST2 BTG1 BTG2 BTN2A1 C10orf71 C10orf90 C11orf71 C11orf87 C11orf91 C12orf75 C13orf46 C14orf39 C1QTNF1 C1QTNF3 C1QTNF7 C1orf105 C1orf115 C1orf198 C1orf21 C1orf54 C4A C4B C5AR1 C6 C7 CA11 CA4 CABLES1 CACNA1A CACNA1C CACNA1H CACNA1S CACNA2D4 CACNB1 CACNG1 CACNG4 CACNG6 CACNG7 CACNG8 CADM1 CADM2 CADM4 CADPS CALHM5 CALM2 CAMK1G CAMK2A CAMK2N1 CAND2 CAP2 CAPN2 CAPN6 CAPN9 CAPSL CARD11 CARD16 CARD9 CARMIL1 CARNS1 CASP1 CASP10 CASP4 CASP9 CASQ2 CASZ1 CATSPER1 CAV2 CAV3 CAVIN3 CAVIN4 CBFA2T3 CBS CBX7 CCDC121 CCDC141 CCDC149 CCDC184 CCDC192 CCDC69 CCDC71L CCDC74B CCDC8 CCDC80 CCDC85A CCDC88C CCDC9B CCKAR CCN1 CCN2 CCN3 CCN4 CCNB1 CCND1 CCNG2 CCNJL CD101 CD14 CD163 CD200 CD28 CD302 CD34 CD36 CD37 CD4 CD40 CD44 CD55 CD7 CD70 CD83 CD9 CDC14B CDC20 CDC42BPG CDC42EP5 CDC50B CDCA8 CDCP1 CDH13 CDH15 CDH2 CDH4 CDH6 CDK5R1 CDKN1C CDKN2B CDKN2C CDKN2D CDO1 CDON CDR2L CEACAM16 CEBPB CECR2 CELF2 CEMIP CEMIP2 CENPM CENPV CENPW CEP170B CEP68 CERKL CERS1 CERS6 CFI CGNL1 CHAC1 CHD7 CHI3L1 CHRD CHRDL1 CHRM2 CHRNA1 CHRNB1 CHRND CHRNG CHST3 CHST6 CHST7 CIB3 CIDEC CILP CIMAP3 CITED4 CKB CKM CLCF1 CLCN1 CLCN4 CLCN5 CLDN23 CLDN5 CLEC11A CLEC14A CLEC2B CLEC3B CLIC2 CLIC3 CLMN CLMP CLSTN2 CLYBL CMBL CMKLR1 CMKLR2 CMTM8 CNIH2 CNKSR3 CNTN3 CNTN4 CNTNAP1 CNTNAP3 CNTNAP3C COBL COBLL1 COL10A1 COL12A1 COL14A1 COL15A1 COL19A1 COL1A1 COL21A1 COL22A1 COL25A1 COL26A1 COL28A1 COL4A1 COL4A2 COL4A6 COL5A3 COL7A1 COL8A1 COL8A2 COLEC10 COLEC12 COLGALT2 COMP COMT COPS6 CORO2B CORO6 CORO7 COX6A2 COX6B2 COX7A1 COXFA4L2 CPA1 CPA5 CPA6 CPE CPED1 CPLX1 CPM CPNE4 CPNE8 CPS1 CPVL CPXM1 CPXM2 CRABP1 CRABP2 CRACD CRACDL CRB2 CREB5 CRELD2 CRHBP CRIM1 CRISPLD2 CRLS1 CROCC2 CRYM CSDC2 CSF3 CSGALNACT1 CSMD2 CSRNP1 CSRP3 CST1 CTSF CTSK CTSZ CTTNBP2 CXCL12 CYB561D2 CYB5R1 CYB5R2 CYBRD1 CYP1B1 CYP26B1 CYP27C1 CYP2S1 CYRIA CYTH4 CYTIP CYYR1 DAAM2 DACT3 DAPK2 DAW1 DAZL DBNDD1 DBP DCAF5 DCBLD1 DCC DCDC1 DCHS2 DCLK1 DCN DDIT4L DDR1 DDX43 DENND2A DENND3 DEPP1 DES DGKB DHRS2 DHRS3 DHRS7 DHX58 DIABLO DIO2 DIO3 DIPK1B DIRAS3 DKK1 DKK2 DKK3 DLGAP1 DLL1 DLL4 DMKN DMPK DMRT2 DNAH17 DNAJC15 DNAJC22 DNAJC5B DNAJC6 DNER DNMT3B DOCK2 DOCK5 DOK3 DOK4 DOK7 DPP4 DPPA4 DPT DPYSL3 DSC2 DSP DTX4 DUSP1 DUSP10 DUSP26 DUSP4 DUSP5 DUSP6 DUSP9 DYNC1I1 DYNLT4 DYRK1B DYSF EBF1 EBF2 EBF3 ECE1 ECRG4 EDA2R EDN1 EDN3 EDNRA EFCAB10 EFCC1 EFHD1 EFNA5 EFNB3 EGFLAM EGLN3 EHD3 EHD4 EHF ELAPOR1 ELAVL2 ELFN2 ELMO1 ELMOD1 ELN EMCN EMILIN3 EML2 EN1 EN2 ENDOD1 ENO3 ENPEP ENPP2 EPB41L3 EPCIP EPDR1 EPHA2 EPHA5 EPHA7 EPHB1 EPHB3 EPHB6 EPHX1 EPHX4 ERAP2 ERBB3 EREG ERFE ERFL ERICH2 ERN1 ERRFI1 ESR2 ESX1 ESYT3 ETS2 ETV2 EVA1C EVI2B EVL EXOC3L4 EXOC6 EXTL1 EYA1 EYA4 F11R F13A1 F2R F2RL2 F2RL3 F3 FABP3 FABP7 FAH FAM107A FAM107B FAM110B FAM117A FAM131B FAM13C FAM153A FAM162B FAM167A FAM171A2 FAM174B FAM178B FAM180A FAM180B FAM184A FAM20A FAM222A FAM240C FAM43A FAM78A FAM89A FAM9C FAT3 FBLN1 FBLN2 FBN2 FBXL22 FBXL6 FBXO10 FBXO16 FBXO32 FCGBP FCMR FDCSP FFAR3 FGD3 FGD6 FGF1 FGF13 FGF18 FGF2 FGF7 FGFR4 FHIP1A FHIT FHL2 FIBIN FILIP1 FITM1 FLNA FLNB FLNC FLRT1 FLT1 FLVCR2 FMNL2 FMO1 FMO2 FMO3 FMO4 FMOD FNBP1L FNDC5 FOLR1 FOS FOSB FOSL1 FOXC1 FOXD2 FOXD4 FOXD4L1 FOXD4L4 FOXF1 FOXF2 FOXO4 FOXO6 FOXP2 FOXQ1 FPR1 FRAS1 FREM2 FRMD3 FRMD4B FRMPD1 FRMPD4 FRRS1L FRY FRZB FST FSTL3 FSTL4 FUCA1 FXYD4 FXYD6 FYB1 FZD2 FZD3 FZD4 FZD7 FZD8 FZD9 GABBR2 GABRA2 GABRE GABRQ GADD45G GALE GALNT16 GALNT17 GALNT18 GALNT6 GALNT7 GALNTL6 GARIN5A GAS1 GAS2 GAS6 GAS7 GASK1A GATA3 GATA6 GATM GBGT1 GBP2 GCK GCLM GCNT1 GCNT3 GDF5 GDF6 GDPGP1 GFRA1 GGH GIPC3 GJC2 GJD2 GJD4 GK GLIPR2 GLRX GLUD1 GLUL GLYATL1 GMPPB GMPR GNAZ GNB1L GNGT2 GOLGA7B GOLGA8N GPAT2 GPC4 GPC6 GPCPD1 GPD1L GPM6B GPR137C GPR143 GPR153 GPR162 GPR183 GPR3 GPR37 GPR4 GPR68 GPRC5A GPX3 GRAMD1B GRAMD1C GRB14 GREM1 GRIA3 GRID2 GRIK2 GRIK4 GRIN2A GRIP2 GRK3 GRK5 GSAP GSDME GSR GSTM1 GSTM2 GSTM5 GSTO1 GUCY1A1 GUCY1B1 GXYLT2 GYPE H2AC6 H2AZ1 H2BC21 H2BC5 H3-5 H3-7 H3C6 HAAO HAND2 HAPLN3 HBQ1 HCAR1 HCFC1R1 HECA HECW1 HECW2 HEPH HEPHL1 HES1 HES6 HESX1 HEY1 HEYL HGF HHATL HHEX HHIP HIC1 HID1 HIF3A HIPK4 HJURP HJV HK1 HK2 HKDC1 HLA-B HLA-C HLA-DOA HLA-DPA1 HLF HMHB1 HNF4G HOMER2 HOXA10 HOXA11 HOXA13 HOXA2 HOXA3 HOXA5 HOXA6 HOXA9 HOXB3 HOXB4 HOXB5 HOXB6 HOXB8 HOXB9 HOXC10 HOXC11 HOXC5 HOXC8 HOXC9 HOXD10 HOXD11 HOXD13 HOXD3 HOXD4 HOXD8 HPCA HPCAL1 HPCAL4 HPGD HR HRC HS3ST1 HS6ST1 HS6ST2 HSD11B1 HSD11B2 HSD17B14 HSD17B2 HSPA2 HSPB3 HTATIP2 HTR1B HTR1D HTR2A HVCN1 ICAM5 IER5L IFI44L IFI6 IFIT1 IGF2 IGFBP2 IGFBP5 IGFBP6 IGFN1 IGIP IGSF1 IGSF10 IGSF5 IGSF8 IHO1 IL11 IL13RA2 IL15 IL15RA IL16 IL17B IL17D IL17RD IL19 IL1A IL1B IL20RA IL20RB IL24 IL32 IL33 IL33R IL34 IL4R IL6 IL6R INA ING4 INHBA INHBB INKA1 INKA2 INMT INPP4B INSC INSM1 INSRR INSYN2A INSYN2B IQCJ-SCHIP1 IQGAP3 IQSEC2 IRAK3 IRF4 IRS2 IRX3 ISLR ISM1 ISYNA1 ITGA1 ITGA11 ITGA2 ITGA3 ITGA7 ITGB1BP2 ITGB5 ITGB8 ITPKA ITPKB ITPR3 ITPRID2 ITPRIP JADE2 JAM2 JPH1 JPH2 JSRP1 JUN JUP KALRN KATNAL2 KBTBD11 KCNA6 KCNC1 KCNC4 KCND1 KCNE5 KCNF1 KCNG1 KCNG2 KCNG4 KCNH2 KCNH3 KCNH5 KCNJ11 KCNJ12 KCNJ16 KCNJ2 KCNJ6 KCNJ8 KCNK12 KCNK3 KCNK6 KCNMA1 KCNMB4 KCNN3 KCNQ5 KCNS3 KCTD16 KCTD4 KDF1 KIAA0513 KIAA1755 KIAA2012 KIF17 KIF19 KIF1A KIF21B KIFC3 KLF11 KLF14 KLF4 KLHL14 KLHL24 KLHL29 KLHL30 KLHL31 KLHL38 KLHL40 KLHL41 KLRC2 KLRG1 KNDC1 KRABD1 KREMEN2 KRT15 KRT17 KRT18 KRT40 KRT8 KRTAP1-5 KY L1TD1 L3HYPDH LAMA4 LAMC3 LARGE1 LASP1NB LBH LCAT LCP1 LDAF1 LDB2 LDB3 LDLRAD3 LDLRAD4 LEFTY1 LETM2 LGALS12 LGI2 LGMN LGR4 LHX6 LIPG LITAF LMCD1 LMOD2 LMOD3 LONRF2 LOXL4 LPAR3 LPAR4 LPCAT3 LPXN LRATD2 LRFN1 LRFN4 LRG1 LRP3 LRP4 LRP8 LRRC14B LRRC39 LRRC56 LRRK2 LRRN1 LRRN4 LRTM1 LTBP1 LTBP2 LUM LURAP1L LXN LY6K LY75 LYL1 LYNX1 LYPD6 LYPD6B LYVE1 LZTS1 MACROH2A2 MAD1L1 MAFB MAFF MAFK MAGEL2 MAMDC2 MAML3 MAMSTR MAN1C1 MANSC4 MAOA MAP1LC3A MAP1LC3C MAP3K14 MAP3K21 MAP3K5 MAP3K8 MAP3K9 MAP6D1 MAPK13 MAPK15 MAPK8IP1 MAPK8IP2 MAPRE2 MARCHF4 MARCKSL1 MARVELD3 MASP1 MATN2 MBNL3 MCAM MCF2L MCOLN2 MCTP2 MDFI MDK MED8 MEDAG MEF2A MEF2C MEIS3 MEOX1 MEOX2 MEST METRNL MEX3A MFAP5 MFGE8 MFSD2B MGAT5 MGP MICAL2 MID1 MID2 MISP MIXL1 MKX MLIP MLKL MLPH MMP1 MMP10 MMP17 MMP19 MMP23B MMP28 MMP3 MMP8 MN1 MOCOS MOV10L1 MPHOSPH6 MPP4 MPPED2 MR1 MRAP2 MRAS MRLN MRO MSLN MSRB3 MSTN MSX2 MT-ATP8 MT-ND1 MT-ND3 MT1A MT1E MT2A MTERF2 MTSS1 MTSS2 MTURN MTUS1 MUC12 MUC20 MUSK MVB12B MX2 MXI1 MYADM MYB MYBPC2 MYBPH MYBPHL MYCL MYDGF MYEOV MYH2 MYH3 MYH7 MYH8 MYL1 MYL10 MYL11 MYL4 MYLK4 MYMK MYMX MYO10 MYO18B MYO1D MYO5C MYO7A MYOCD MYOD1 MYOG MYOM1 MYOM3 MYORG MYOT MYOZ2 MYOZ3 MYRFL N4BP2L1 N4BP3 NAGS NALCN NALF1 NATD1 NAV3 NBL1 NBPF3 NCALD NCEH1 NCKIPSD NCOA1 NCOR2 NDN NDP NDRG2 NDST4 NDUFAF8 NEB NEBL NECTIN1 NECTIN3 NEDD4L NEDD9 NEFL NEFM NES NET1 NEU4 NEURL1 NFATC2 NFE2 NFE2L2 NFE2L3 NFIB NGFR NHERF1 NHERF2 NHSL2 NIBAN2 NICOL1 NINJ2 NIPAL3 NKAIN4 NKAPL NKD2 NKX3-1 NKX6-2 NLGN1 NLRC5 NLRP1 NLRP2 NLRP3 NMNAT2 NMNAT3 NMRK2 NNAT NNMT NOMO3 NOP53 NOS3 NOTCH3 NPAS2 NPDC1 NPEPPS NPNT NPR3 NPTX1 NPTX2 NR4A1 NR4A2 NR4A3 NRG1 NRK NTF3 NTNG1 NTNG2 NTRK1 NTS NTSR1 NUAK2 NUDT1 NXPH2 NYAP1 NYNRIN OAS1 ODAD2 ODAPH OGN OIP5 OLFM2 OLFML1 OLFML2B OLR1 OPHN1 OPLAH OR51E2 OR7A5 ORMDL2 OSGIN1 OTOF OTOG OTUB2 OTUD3 OTULINL OXER1 OXTR P2RX3 P2RX6 P3H2 P4HA3 PACSIN1 PADI1 PADI2 PADI3 PAG1 PALM PALMD PAM PANK1 PANX1 PANX2 PAPPA PAPPA2 PAPSS2 PAQR5 PARD3B PARP15 PAX3 PC PCBP3 PCBP4 PCDH10 PCDH7 PCDHA10 PCDHA11 PCDHA4 PCDHB10 PCDHB13 PCDHB14 PCDHB15 PCDHB2 PCDHB3 PCDHB5 PCDHB9 PCDHGA10 PCDHGA12 PCDHGA2 PCDHGA4 PCDHGA5 PCDHGA9 PCDHGB3 PCDHGB4 PCDHGB5 PCDHGB6 PCDHGC3 PCDHGC5 PCED1B PCK2 PCLO PCNX1 PCOLCE2 PCSK1 PCYT1B PDCD1LG2 PDCD4 PDE10A PDE1C PDE3B PDE4B PDF PDGFB PDGFD PDGFRA PDGFRL PDLIM1 PDLIM2 PDP1 PDPN PDXK PEG10 PELI2 PELO PENK PF4 PF4V1 PFKFB2 PFKP PGAP4 PGBD5 PGF PGM5 PHACTR3 PHEX PHYHD1 PI15 PID1 PIEZO2 PIGZ PIK3C2B PIK3IP1 PIK3R3 PISD PITX1 PITX3 PKD1L2 PKHD1 PKIA PKIB PKIG PKMYT1 PKNOX2 PKP2 PLAAT3 PLAAT4 PLAAT5 PLAC8 PLAT PLAU PLB1 PLCD4 PLCE1 PLCL2 PLCXD1 PLEC PLEK2 PLEKHA4 PLEKHB1 PLEKHB2 PLEKHD1 PLEKHG1 PLEKHG4B PLEKHN1 PLK1 PLK3 PLOD2 PLP1 PLPP2 PLPP4 PLPP7 PLPPR2 PLSCR4 PLTP PLXDC1 PLXNB3 PLXNC1 PMEPA1 PNMA8A PNP PODNL1 PODXL POLR3E POMC PON1 POPDC1 POPDC3 POU2F3 POU3F3 POU6F2 PPARGC1A PPFIA2 PPFIA4 PPIC PPM1E PPM1H PPM1L PPP1R13L PPP1R1B PPP1R36 PPP1R9A PPP4R4 PRDM1 PRDM11 PRDM16 PRDM6 PRDM8 PRG4 PRKAG2 PRKAR2B PRKCD PRKD1 PRKG2 PRKX PRL PRNP PROB1 PROCR PROS1 PROSER2 PRR16 PRSS12 PRSS23 PRSS3 PRUNE2 PRXL2A PSAP PSCA PSD4 PSEN2 PSMB9 PSMD14 PSME1 PTCHD1 PTGDR2 PTGER2 PTGFRN PTGIR PTGIS PTGR3 PTGS1 PTGS2 PTH1R PTN PTPN20 PTPRD PTPRE PTPRF PTPRG PTPRH PTS PURG PUS1 PWP2 PWWP3B PYGM QPRT RAB11FIP1 RAB20 RAB25 RAB33A RAB38 RAB39B RAB3B RAB3D RAB3IL1 RAB40B RAB5IF RAB6B RADX RAMP1 RAMP2 RANBP17 RAPGEF5 RAPSN RARB RARRES1 RASGRF2 RASGRP3 RASL11B RASL12 RASSF3 RASSF4 RASSF7 RASSF9 RBM20 RBM24 RBM38 RBM4 RBM47 RCAN1 RCAN2 RCAN3 RCC2 RCN3 RCSD1 RCVRN REC8 REEP1 REPS2 RERG RETREG1 RFLNB RFX2 RGCC RGMA RGR RGS16 RGS2 RGS20 RGS8 RGS9 RHBDF1 RHBDF2 RHOU RIMS3 RIMS4 RIPK2 RIPOR2 RIPOR3 RNF122 RNF125 RNF128 RNF144B RNF175 RNF182 ROBO2 ROR2 RORB RPH3AL RPN2 RPP25 RPS25 RRAD RRAGD RSPH4A RTKN RTL10 RTN1 RTN2 RTTN RUBCNL RXRG RYR1 S100A3 S1PR5 SAA1 SAA2 SACK1G SALL1 SALL2 SAMD12 SAMD13 SAMD3 SAPCD2 SBK2 SBK3 SBSN SCARA5 SCD5 SCG2 SCG5 SCHIP1 SCIN SCML2 SCN2B SCN3B SCN4A SCN9A SCT SCUBE2 SCUBE3 SDC3 SDC4 SDF2L1 SDK1 SDK2 SDR42E1 SEC14L6 SECTM1 SELENBP1 SELENON SELENOP SEMA3D SEMA3E SEMA3F SEMA5A SEMA5B SEMA6A SEMA6B SEMA6C SEMA6D SEPTIN4 SERINC2 SERPINA5 SERPINB12 SERPINB2 SERPINB7 SERPINB8 SERPINB9 SERPIND1 SERPINE1 SERPINE2 SERPINF1 SERPING1 SERTAD1 SERTM2 SESN3 SETBP1 SFRP2 SFRP4 SFRP5 SGCA SGCD SGIP1 SH2D3C SH3BGRL SH3RF2 SH3RF3 SH3TC1 SHANK1 SHANK2 SHC2 SHC4 SHD SHF SHISA2 SHISA3 SHISA6 SHISA9 SHISAL1 SHOX SHPK SHROOM1 SHROOM3 SIGLEC15 SIM1 SIPA1L1 SIPA1L2 SIRT2 SIX1 SIX2 SIX4 SKIDA1 SLC16A12 SLC16A3 SLC16A5 SLC16A6 SLC16A9 SLC17A9 SLC19A2 SLC1A1 SLC1A5 SLC22A15 SLC22A23 SLC22A4 SLC25A34 SLC26A6 SLC28A3 SLC29A1 SLC29A2 SLC2A12 SLC2A7 SLC2A9 SLC37A1 SLC38A5 SLC40A1 SLC44A3 SLC45A4 SLC47A1 SLC4A4 SLC52A2 SLC5A12 SLC6A13 SLC6A16 SLC7A14 SLC7A4 SLC8A1 SLC9A1 SLCO2A1 SLCO4A1 SLF2 SLIT3 SLITRK1 SLITRK3 SLITRK4 SLPI SMAD6 SMAD7 SMAP2 SMARCD3 SMIM11 SMIM29 SMN1 SMO SMOC1 SMPX SMTN SMTNL1 SMTNL2 SMYD1 SNCAIP SNED1 SNN SOBP SOD3 SORBS1 SORCS1 SORL1 SOWAHA SOX2 SOX4 SOX6 SOX8 SPEG SPESP1 SPG21 SPHK1 SPIN2A SPINK5 SPOCK1 SPOCK2 SPP2 SPRY1 SPRYD7 SPSB1 SPSB4 SPTB SPTBN2 SPTLC3 SQOR SRGAP3 SRL SRPX SRXN1 SSBP3 SSC5D SSTR1 ST3GAL1 ST3GAL5 ST3GAL6 ST6GALNAC5 ST8SIA1 ST8SIA5 ST8SIA6 STAB1 STAC STAC3 STAMBPL1 STAR STARD8 STAT5A STC1 STC2 STEAP4 STK32B STOM STON2 STOX1 STRIP2 STRIT1 STUM STX11 STXBP2 STXBP6 STYK1 STYXL2 SULF1 SULF2 SULT1C2 SULT1C4 SULT1E1 SULT4A1 SUSD2 SUSD3 SVEP1 SYCE3 SYDE2 SYN1 SYN2 SYNGR1 SYNGR2 SYNM SYNPO2L SYT13 SYT14 SYT6 SYT8 SYTL3 TACC2 TACR3 TAF10 TAGLN TAGLN3 TAL2 TAMALIN TAP1 TAS1R1 TBC1D16 TBC1D2 TBC1D8 TBX1 TBX15 TBX2 TBX20 TBX3 TBX5 TBXAS1 TCAP TCEA3 TCEAL7 TCF21 TCIM TCIRG1 TCN2 TDO2 TEAD2 TEAD4 TEDC1 TENM3 TENM4 TENT5B TENT5C TFDP2 TFEB TFF3 TFPI2 TGFB2 TGFB3 TGFBR3L TGFBRAP1 TGIF2 TGM2 THBS1 THEM6 THRB THSD4 TIAM1 TIAM2 TIE1 TIMP1 TIMP3 TK1 TLCD3B TLE1 TLL2 TLR4 TM4SF1 TM6SF1 TMC4 TMC6 TMC7 TMCC2 TMCC3 TMEM114 TMEM131L TMEM154 TMEM156 TMEM158 TMEM163 TMEM169 TMEM176A TMEM176B TMEM178B TMEM182 TMEM200A TMEM255B TMEM38A TMEM47 TMEM53 TMEM62 TMEM63C TMEM86A TMOD1 TMOD2 TMPRSS15 TMPRSS2 TMT1A TMT1B TMTC2 TMTC4 TNFRSF11A TNFRSF11B TNFRSF12A TNFRSF13C TNFRSF14 TNFRSF18 TNFRSF8 TNFSF10 TNFSF18 TNFSF9 TNNC1 TNNC2 TNNI1 TNNI2 TNNT1 TNNT2 TNNT3 TNXB TOB1 TOR4A TOX2 TP53INP1 TP63 TPBG TPBGL TPK1 TPPP TPST1 TPST2 TRABD2B TRHDE TRIB3 TRIL TRIM14 TRIM54 TRIM55 TRIM58 TRIM63 TRIM72 TRIM9 TRIOBP TRIP13 TRPA1 TRPC3 TRPV2 TSHR TSHZ1 TSLP TSPAN11 TSPAN13 TSPAN14 TSPAN15 TSPAN33 TSPAN7 TSPAN9 TTC29 TTC39C TTC7A TTC9 TTLL6 TTN TTYH2 TUBA1B TUBB2B TWIST2 TXLNB TXNDC12 TXNDC5 TXNIP TXNRD1 TXNRD2 TYMP TYRO3 TYRP1 UACA UAP1 UBE2E2 UCN2 UCP2 UGT2B7 UGT8 ULBP2 UNC13A UNC13D UNC45B UNC5D USH2A USP54 UST UTS2 UTS2R VAMP8 VANGL2 VASH2 VASN VAT1L VAV3 VCAM1 VDR VEGFD VGLL2 VIPR2 VMO1 VPS37D VSNL1 VSTM2A VSTM4 VTCN1 VWA2 VWA5A WASF3 WBP1L WDR62 WDR72 WDR86 WFDC1 WFDC3 WFIKKN1 WFIKKN2 WIPF3 WNK4 WNT2 WNT5A WNT5B WNT9A WSCD1 WWC1 XAF1 XIRP1 XKRX XPNPEP2 XYLT1 YBEY ZBED3 ZBTB18 ZBTB38 ZBTB46 ZC4H2 ZDHHC14 ZDHHC22 ZFHX4 ZFP3 ZFP92 ZFTA ZFYVE28 ZIC1 ZIC2 ZIC3 ZIC4 ZIC5 ZMAT4 ZNF106 ZNF154 ZNF280A ZNF362 ZNF385B ZNF385D ZNF391 ZNF423 ZNF436 ZNF467 ZNF469 ZNF474 ZNF512 ZNF556 ZNF563 ZNF581 ZNF681 ZNF703 ZNF737 ZNF785 ZNF821 ZNF883 ZNF888 ZSWIM5
